Source: Rummagene, which extracts columns of genes from supplementary tables. Genes are given as human symbols even where the study used another organism, and not in the table's order.

Genes (485): ABAT, ACSL4, ADA, ADARB1, ADK, ADORA2A, ADRB2, ADSL, AFF2, AFF4, AGAP1, AGBL4, AGMO, AGTR2, AHI1, ALDH5A1, ALDH7A1, ALOX5AP, ANK3, ANKRD11, APBA2, APC, AR, ARHGAP11B, ARHGAP15, ARHGEF6, ARID1B, ARNT2, ARX, ASMT, ASS1, ASTN2, ATP10A, ATP13A4, ATP2B2, ATRNL1, ATRX, ATXN7, AUTS2, AVPR1A, BAIAP2, BCKDK, BCL2, BDNF, BICDL1, BLTP2, BRAF, BRCA2, BTAF1, C4B, CA6, CACNA1B, CACNA1C, CACNA1D, CACNA1E, CACNA1F, CACNA1G, CACNA1H, CADM1, CADPS2, CAMSAP2, CAMTA1, CASK, CBS, CD38, CD44, CD99L2, CDH10, CDH22, CDH8, CDH9, CDKL5, CEP290, CEP41, CHD7, CHD8, CHRNA4, CHRNA7, CHRNB2, CHST5, CIMAP1D, CLTCL1, CMIP, CNR1, CNTN3, CNTN4, CNTN5, CNTN6, CNTNAP2, CNTNAP3, CNTNAP5, COMT, COP1, CREBBP, CSNK1D, CTNNA3, CTTNBP2, CUL3, CXCR3, CYFIP1, CYP11B1, DAB1, DAPK1, DBH, DCTN5, DCUN1D1, DCX, DDC, DDX11, DDX53, DHCR7, DIAPH3, DIPK2A, DISC1, DLG4, DLGAP2, DLX1, DLX2, DLX6, DMD, DMPK, DNAH5, DNER, DPP10, DPP6, DPYD, DRD2, DRD3, DRD4, DUSP22, DYRK1A, EGR2, EHMT1, EIF4E, EML1, EN2, EP300, EP400, EPC2, EPHA6, EPHB2, EPHB6, ERBB4, ERG, ESR1, ESR2, ESRRB, EXT1, F13A1, FABP5, FABP7, FAT1, FBXO15, FBXO33, FBXO40, FEZF1, FEZF2, FGD1, FGFBP3, FHIT, FLT1, FMR1, FOLH1, FOXG1, FOXP1, FOXP2, FRK, FRMPD4, FTSJ1, GABRA4, GABRA5, GABRB1, GABRB3, GABRG3, GAD1, GALNT13, GALNT14, GAMT, GAN, GAP43, GAS2, GLO1, GLRA2, GNA14, GNAS, GNB1L, GOLM2, GPC6, GPR139, GPX1, GRIA3, GRID1, GRID2, GRIK2, GRIN2A, GRIN2B, GRIN3B, GRIP1, GRM5, GRM8, GRPR, GSE1, GSK3B, GSN, GSTM1, GTF2I, GUCY1A2, HDAC4, HEPACAM, HLA-A, HLA-DRB1, HMGN1, HNRNPH2, HOMER1, HOXA1, HOXB1, HRAS, HS3ST5, HSD11B1, HTR1B, HTR2A, HTR3A, HTR3C, HTR7, ICA1, IGF2, IL1R2, IL1RAPL1, IL1RAPL2, IMMP2L, INPP1, IQSEC2, ITGA4, ITGB3, ITGB7, JARID2, JMJD1C, KATNAL2, KCND2, KCNJ10, KCNMA1, KCTD13, KDM5C, KHDRBS2, KIAA1586, KIF5C, KLC2, KMT5B, KRAS, L1CAM, LAMA1, LAMB1, LAMC3, LMX1B, LRFN5, LRP1, LRP2, LRRC1, LRRC7, LZTS2, MACROD2, MAGED1, MAOA, MAP2, MAP2K1, MAPK1, MAPK3, MAPK8IP2, MARK1, MBD1, MBD3, MBD4, MBD5, MCC, MCPH1, MDGA2, MECP2, MED12, MEF2C, MEGF11, MET, METTL22, MID1, MKKS, MRTFB, MSN, MSR1, MTF1, MTHFR, MYO16, MYO1A, NBEA, NCKAP5L, NDP, NDUFA5, NF1, NFIA, NFIX, NHS, NIPA1, NIPA2, NIPBL, NLGN1, NLGN3, NLGN4X, NLGN4Y, NOS1AP, NOS2, NPAS2, NRCAM, NRP2, NRXN1, NRXN2, NRXN3, NSD1, NSMCE3, NTF3, NTF4, NTNG1, NTRK1, NTRK3, NXPH1, OCRL, OPHN1, OPRM1, OR1C1, OTX1, OXTR, PAFAH1B1, PAH, PARD3B, PCDH10, PCDH15, PCDH19, PCDH8, PCDH9, PCDHGA11, PDE1C, PDE4A, PDE4B, PDZD4, PECR, PER1, PEX7, PIK3CG, PINX1, PITX1, PLAUR, PLCB1, PLCD1, PLN, POGZ, POMGNT1, PON1, PPP1R1B, PPP1R3F, PQBP1, PRKCB, PRKN, PRKX, PRUNE2, PSD3, PSMD10, PTCHD1, PTEN, PTGS2, PTPN11, PTPRC, PTPRT, RAB11FIP5, RAB39B, RAI1, RAPGEF4, RASSF5, RB1CC1, RBFOX1, RBMS3, REEP3, RELN, RGS7, RHOXF1, RIMS3, RNF135, ROBO1, RORA, RPE65, RPGRIP1L, RPL10, RPP25, RPS6KA2, RPS6KA3, SATB2, SBF1, SCFD2, SCN1A, SCN2A, SCN8A, SDC2, SEMA5A, SERPINE1, SEZ6L2, SGSH, SH3KBP1, SHANK1, SHANK2, SHANK3, SLC16A3, SLC1A1, SLC22A15, SLC22A9, SLC25A12, SLC30A5, SLC38A10, SLC39A11, SLC4A10, SLC6A4, SLC6A8, SLC9A6, SLC9A9, SLCO1C1, SND1, SNRPN, SNTG2, SOX5, SPAST, ST7, ST8SIA2, STK39, STXBP1, SUCLG2, SYN1, SYNE1, SYNGAP1, SYT17, SYT3, TAF1C, TAF1L, TBC1D5, TBL1X, TBR1, TBX1, TDO2, TERB2, TGM3, TH, THRA, TLK2, TMLHE, TNIP2, TPH2, TPO, TRIO, TRIP12, TSC1, TSC2, TSN, TSPAN7, TSPOAP1, TTN, TUBA1A, TUBGCP5, TYR, UBE2H, UBE3A, UBE3B, UBL7, UBR7, UPF3B, UPP2, USP9Y, VASH1, VIP, VPS13B, WNK3, WNT2, XIRP1, XPC, XPO1, YEATS2, YTHDC2, YWHAE, ZBTB16, ZNF18, ZNF827, ZSWIM5
Column: 13229_2015_17_MOESM2_ESM.xlsx-Table_S1-Table_S1_List_of_ASD_candidate_genes

Genes (112): ACSM3, ADIPOR2, AKAP19, ALDH3B2, ALDH7A1, ANK3, AP2B1, ARHGEF6, ARID1B, BAZ1B, BCAP29, BCAS3, BEND4, BLTP2, CABYR, CACNA1E, CACNA1F, CARF, CDC16, CDKL5, CFAP97D1, CHRNB1, CIC, CIMIP2C, CISD3, CIT, CLTCL1, CREBBP, CUL3, CYFIP1, DMD, DNAH5, DSPP, DYNAP, ERBB4, EXOC6, FBXO39, FFAR1, FKBP14, FOXN3, FRMPD4, FTSJ1, GAP43, GAS2, GPATCH8, GPR139, GRID1, GSN, HOXD10, HTR2A, IFT25, IFT56, IL16, ITGBL1, KCNV1, LAMA1, LRP2, LTA4H, MAOA, MDC1, MECP2, MED1, MED13L, MEGF11, MID2, MSLN, MTF1, MYBPC2, MYL3, MYO16, MYT1, NCKAP5L, NCOR1, NECAP2, ODAD4, OR2T10, OR9A4, PLCG2, PPP2R2D, PRKCSH, PRKRA, PROCA1, PRR19, RBFOX1, RC3H1, RIT1, RSPRY1, RTN3, SCN2A, SLC35B3, SLC9A4, SLX4, SMR3B, SPPL2B, SYNE1, SYNGAP1, TCAIM, TEK, TEX264, TIPARP, TMEM266, TMEM62, TYW3, UBE3B, URB1, ZC2HC1C, ZC3H18, ZCCHC18, ZCCHC7, ZFP62, ZNF589, ZNF827
Column: 13229_2015_17_MOESM2_ESM.xlsx-Table_S2-Unnamed_4

Genes (13): ACSM3, IL16, ITGBL1, LRRC70, MED1, MED13L, MYBPC2, PLCG2, PPP2R2D, SCN2A, SLC9A4, SLX4, TEK
Column: 13229_2015_17_MOESM2_ESM.xlsx-Table_S5-Unnamed_1

Genes (10): ASMT, DGKH, ETV1, ITPR2, MAPK9, SERPINB13, TCEA2, WDR36, YTHDC2, ZFYVE1
Column: 13229_2015_17_MOESM2_ESM.xlsx-Table_S6-Unnamed_6

Genes (29): ABCB4, ANK3, ARHGEF11, ATAD2B, ATP1A4, CRAMP1, CREBBP, DHX37, DUSP16, FA2H, GOT1, GPR108, HLTF, LGALSL, LOXHD1, MECP2, NCKAP5L, NEK11, NLE1, PKHD1L1, RAD54L, SEMA6B, SMOX, TBC1D22A, TFRC, TLR2, TNFAIP2, UTRN, ZFP90
Column: 13229_2015_17_MOESM2_ESM.xlsx-Table_S7-Unnamed_5

Genes (10): ALG9, CCDC28A, CDC16, GPATCH8, IFT25, LTA4H, RIT1, TMEM260, TYW3, ZNF589
Column: 13229_2015_17_MOESM2_ESM.xlsx-Table_S8-Unnamed_4

Genes (76): ADGRG5, ANKRD12, AQP9, ARSA, ASXL1, ATP2A3, BCL6, BIN1, BLTP1, CALCOCO1, CAPG, CAST, CCDC159, CCDC9, CCPG1, CD163, CHMP7, CHST15, CUTC, DIP2A, DNAJC11, DYSF, ELP1, FAM111A, FUS, GALNS, HEG1, IFI16, IFIT5, INTS8, IP6K2, IRAK2, IREB2, IRF3, ITPR2, LAPTM5, LARS1, LRPAP1, MGA, MTOR, NAA38, NCF4, NCKAP1L, NEDD9, NFAM1, NUB1, OBSCN, OSGEP, OXNAD1, PARP9, PARVB, PIH1D1, PIP4K2A, PLEC, PPWD1, PSMD3, PTTG1IP, RABEP1, RBM23, RPAP1, SF3B3, SIRPG, SMPDL3A, SORL1, TAF1C, TFRC, TGOLN2, TRPV2, TWF2, UBAC1, UBAP2, UBXN11, UGGT1, USP38, ZC3H13, ZNF292
Column: 13229_2015_17_MOESM2_ESM.xlsx-Table_S9-Unnamed_1

Genes (9): ANKRD12, ARSA, CAPG, CAST, DIP2A, NCF4, NEDD9, SORL1, TRPV2
Column: 13229_2015_17_MOESM2_ESM.xlsx-Table_S9-Unnamed_5

Paper: PMC4427998
